Paper: PMC6128861
Source: Rummagene, which extracts columns of genes from supplementary tables. Genes are given as human symbols even where the study used another organism, and not in the table's order.

Column: 41598_2018_Article_31674.nxml--Upstream_Regulator
Caption: We compared these NUP-MDSC with MDSC differentiated from fresh mouse bone marrow using established protocols1**4**  Top 20 down-regulated upstream regulators (DZNep vs DMSO in MDSC) (Ingenuity pathway analysis)STAT4phorbol myristate acetateTRIM24MKL2TNFTREM1MKL1HIF1ASOCS1ACKR2SMAD4PDGF BBSRFIL5PTGER4ID3STAT3miR-3183 (and other miRNAs w/seed CCUCUCU)TNFRSF8CD38
Genes (17): SMAD4 HIF1A ACKR2 IL5 MRTFB TNFRSF8 STAT4 TREM1 CD38 STAT3 MRTFA ID3 TNF SRF SOCS1 PTGER4 TRIM24
